Paper: PMC10907855
Source: Rummagene, which extracts columns of genes from supplementary tables. Genes are given as human symbols even where the study used another organism, and not in the table's order.

Column: main.nxml-Table_1-Protein
Genes (5): RPS9 RPS11 RPS3 RPS2 RPS8
